Source: Rummagene, which extracts columns of genes from supplementary tables. Genes are given as human symbols even where the study used another organism, and not in the table's order.

Genes (16): ATM, NALCN, KRAS, SLC16A4, KMT2C, ZIM2, TP53, MAGEA6, ARID2, MAP2K4, EPC1, CDKN2A, SMAD4, SF3B1, ARID1A, TGFBR2
Column: v1.xml-Table_2-Gene_symbol

Paper: PMC3530898
